Source: Rummagene, which extracts columns of genes from supplementary tables. Genes are given as human symbols even where the study used another organism, and not in the table's order.

Genes (85): PPIA, ANXA6, ALDOA, PGK1, HSPA8, GSTA2, HPX, SOD1, PRDX6, HSPA5, VIM, YWHAG, ACTA2, PGD, TPM2, ACTN4, P4HB, GDI2, STPG4, GAPDH, TF, PEBP1, ATP5F1B, ACO1, PKM, MYH9, FMO1, HSP90B1, ENO1, YWHAZ, PRDX2, AHSG, CYB5A, CLTC, VCP, CTSD, PRDX3, HSP90AB1, ACAT2, DPYSL2, APOA1, GSN, EEF1A1, EZR, TPI1, FASN, MAP1B, FDPS, MDH2, HMGCS1, H2BC11, HBB, HSD17B4, PREP, FDXR, CRK, TUBA1A, SERPINH1, ANXA1, ABCB1, ACLY, CFL1, TKT, C3, ATP5F1A, HSPA9, CALR, TAGLN2, SPTAN1, SELENBP1, ANXA5, ALB, UGP2, IDH1, HSP90AA1, ACTG1, PDLIM5, PDIA3, PFN1, H2AC18, HSPB1, ANXA2, CAT, TLN1, TUBB
Column: skab245_suppl_supplementary_table_s3.docx-0-Supplementary_Table_3_100_most_abundant_proteins_in_CL_of_gilts_fed_CON_diet_2
Caption: Additionally, the 100 most abundant proteins in CL from CON gilts are listed in **Supplementary Table 3**  Click here for additional data file

Genes (259): GSPT1, YWHAZ, PRELP, PRKAR2B, RPL11, RPL3, CAPZA2, YKT6, LAMB1, SLC25A5, ELOB, RBM14, UCHL5, RNF7, SEPTIN7, CFI, EIF5B, SGO2, GNA11, ARPC4, RPL6, TMED9, GSTP1, GLA, FKBP11, PHYH, RPS11, VASP, GCN1, S100A10, MRPL12, LGALS3, ECHS1, FKBP4, ALOX15, RPS20, ADH5, AIMP1, TSFM, GXYLT2, RPL36A-HNRNPH2, RMDN1, ARL6IP5, EFEMP1, SEC61A1, ALDH3A2, MVP, CRIP2, CAVIN1, SEPTIN2, ACTR3, NDUFA2, RER1, ATP6V1H, ACTG1, PDGFRB, RPS12, SGTA, GLRX5, SUB1, UBQLN1, MAPK1, DLD, ARL3, ENO2, APOA1, VIM, TIMP1, SURF4, PHPT1, PSMD8, FBLN1, HACL2, SF3B1, CARHSP1, ORM1, ARPC3, APEH, TPPP3, SNX3, PIKFYVE, ALDOC, DYNLL2, SUGT1, RPL35A, RPE, TM9SF4, MLXIP, RSU1, TLCD4, PALM2AKAP2, RPL27, VKORC1, KLC2, FERMT2, CTSD, PGBD2, CNN3, DSTN, LDHB, NONO, PSAP, GOLGB1, AHNAK, MOGS, PTGES3, CAND1, UROD, ARF4, IMPA1, SPTAN1, PSMD4, PDCD5, GORASP2, GBA1, CACUL1, ACTB, TBL2, PA2G4, RAC1, ANKAR, ETFA, PDCD6, CISD2, FGA, GPS1, VAT1, TMED2, ALDH2, HEBP1, PLOD1, SEC22B, PNPO, PPP2R2A, NDRG1, ZC3HAV1, PNPLA7, SZT2, PIK3C2B, FAM184A, ANXA11, CNPY3, NDUFB5, NPC1, HEXB, PSMA4, PPID, MYL9, CAPZB, RPL28, ATP5MF, JPT1, NSDHL, CRELD1, ADRM1, TRMT112, MTHFD2, CAMK2D, VWF, UBE2V1, CRYZ, DBI, LMAN2, HP, COPG1, SGPL1, ATP6V0D1, CYP1B1, TMEM97, LDLR, LIMS1, RPL26, DBNL, ACADVL, MYLK, ARFIP1, ACTBL2, ARPC2, CNDP2, RHCG, SEPTIN11, ZNRF3, ADSS2, TFG, AP1B1, DNAJA1, RAB10, HMGCL, AP1G1, HARS1, VEGFD, CAGE1, SFPQ, RPS19, FGD6, YWHAH, SUPT6H, SCCPDH, POR, SIN3A, LCP1, TUBB, RPLP1, HSD17B10, ATP1B1, LMNB1, MVK, OGN, MACROD1, H2AC21, DST, ACACA, RETSAT, CIMIP2A, TUBB4A, ZNHIT6, ADD1, LPP, RPL29, GPX8, ERGIC1, RPL23, HSDL2, RPL10A, SYNE2, ERLIN2, HACD3, FKBP2, VCL, RPS13, TIMM44, S100A11, GGH, TMOD3, AP2M1, STAT3, RAB11B, VAMP3, RPL35, SAPCD2, PSME1, VAT1L, ACTN2, RPL7A, FABP5, SEC11A, PRKACA, UCHL3, SAR1B, CLINT1, SNX18, PYGL, DAB2, WARS1, RAP1GDS1, RTN1, PGRMC2, PRKAR2A, NES
Column: skab245_suppl_supplementary_table_s2.docx-0-Supplementary_Table_2_Differentially_abundant_proteins_in_CL_of_gilts_in_TRT2_and_TRT3_compared_to_TRT11_2
Caption: concentration of Mn–amino acid complex (TRT2 and TRT3 compared with TRT1) are listed in **Supplementary Table 2**  Click here for additional data file

Paper: PMC8438545
